Paper: PMC11097980
Source: Rummagene, which extracts columns of genes from supplementary tables. Genes are given as human symbols even where the study used another organism, and not in the table's order.

Column: bbae231.nxml-Table_7-Gene
Genes (15): CDKN2A HRAS ALK FGFR2 YES1 PIK3CA RAF1 FGFR1 RET SRC PTEN KDR MAP2K2 STK11 MAP2K1

Column: bbae231.nxml-Table_8-Gene
Genes (15): KIT CSF1R LCK AXL PDGFRA FLT3 VEGFA AURKB PTK2 SRC YES1 ABL1 LYN PDGFRB RET

Column: bbae231.nxml-Table_9-Gene
Genes (15): DDIT3 IL2 GFAP NOS1 AGT BAX MMP2 BDNF MYC BCL2 CSF2 ACE SLC2A4 ADRB1 ADRB2
